Source: Rummagene, which extracts columns of genes from supplementary tables. Genes are given as human symbols even where the study used another organism, and not in the table's order.

Genes (7): COLGALT1, COLGALT2, LOX, LOXL1, LOXL2, LOXL3, LOXL4
Column: v1.xml-Table_1-Enzyme_gene

Paper: PMC3499978
